Paper: PMC6687757
Gene lists read by software from the paper's tables and supplementary files (Rummagene). Names were converted to human gene symbols, whatever the organism studied; row order is not kept.

Column: Data_Sheet_2.xls-Full_network-GeneA
Caption: Rabs, Golgi-fragmenting Rabs and Kifs or suppressing Kifs for (A–C), respectively) possess. See also **Supplementary Table 5**  Click here for additional data file
Genes (278): ABCA1, ADAP1, ANAPC4, ANKRD27, AP1S1, AP3B1, APPL1, ARF6, ARFGEF1, ARHGEF10, ARMC8, ARRB1, ASPM, ATF2, ATG14, ATG2A, ATL3, ATP6AP2, ATP6V1A, BBS1, BCAR1, BCL6, BECN1, BIRC6, BUB1, BUB1B, C9orf72, CAMK2D, CAPN1, CAPZA2, CBX2, CBX6, CBX8, CCDC14, CCP110, CDC5L, CENPE, CEP290, CEP76, CEP97, CFTR, CLASP1, COG2, COG3, COG4, COG5, COG6, COG7, CSNK2A2, CSNK2B, CUL4B, DBN1, DGCR8, DIAPH1, DLG1, DLG4, DYNLL1, DYNLRB2, ECT2, EEA1, EGLN3, EHD1, EPB41, ESR2, EXOC6, FASTKD3, FOXB1, FOXE1, FOXL1, FOXM1, FOXQ1, FYCO1, GABARAPL1, GAK, GATA3, GCC2, GDI1, GDI2, GLI1, GOLT1B, GRB2, GTSE1, HAUS2, HDAC1, HDGF, HNRNPA1L2, HSCB, HTT, HUWE1, IFI16, ILK, INSR, INTU, IQCB1, ITGB3BP, JUN, KANK1, KATNAL2, KDM1A, KIF11, KIF13B, KIF14, KIF15, KIF18A, KIF1A, KIF1B, KIF1C, KIF20A, KIF20B, KIF21A, KIF21B, KIF22, KIF23, KIF24, KIF26A, KIF26B, KIF2A, KIF2C, KIF3A, KIF3B, KIF3C, KIF4A, KIF5A, KIF5B, KIF5C, KIF7, KIF9, KIFAP3, KIFC3, KLC1, KLC2, KLC3, KLC4, KPNB1, KSR1, L1TD1, LDHD, LIMA1, LRRK2, LTN1, MAD1L1, MAD2L1, MAD2L2, MAPRE1, MAPT, MARK2, MICAL3, MKI67, MLPH, MMGT1, MTA1, MTNR1A, MTOR, MTUS2, MYC, MYH9, NBAS, NCBP3, NDC80, NEK2, NEK4, NEURL4, NFATC1, NOTCH1, NUDCD1, NUF2, NUP153, OCRL, OFD1, PARD6B, PARK7, PCM1, PEX14, PHF14, PIK3C3, PITPNC1, PLEKHA7, PPP1CA, PPP1CB, PPP1CC, PPP1R15A, PPP1R7, PPP2R1A, PPP2R1B, PTBP3, PTPRE, RAB10, RAB11A, RAB11FIP1, RAB11FIP2, RAB11FIP3, RAB11FIP5, RAB12, RAB14, RAB1A, RAB1B, RAB29, RAB2A, RAB39A, RAB3IP, RAB43, RAB4A, RAB4B, RAB5C, RAB6A, RAB8A, RABIF, RACGAP1, RBM45, RBM7, RBPJ, RHOT1, RICTOR, RINT1, RNASEL, RNF169, RNPS1, RPA1, RPGRIP1L, RPL10, RPTOR, RRP1B, SAMD1, SCFD1, SCLT1, SFN, SGO1, SGO2, SKA1, SLC33A1, SNW1, SPART, STAT3, STAU1, STK11, STK3, STK4, STOM, STX18, STX5, TACC3, TBC1D17, TEAD2, TFRC, THOC1, THOC2, THOC5, TMEM248, TNIP3, TNPO1, TP63, TRAK1, TRMT10C, TTF2, TTK, TUBA1A, TUBA1C, UBE2I, ULK2, USE1, USF1, USP22, USP7, USPL1, UVRAG, VPS26B, VPS51, WDR62, XRCC3, YWHAB, YWHAG, YWHAH, YWHAZ, ZFYVE27, ZNF281, ZSCAN26, ZW10, ZWINT

Column: Data_Sheet_2.xls-Full_network-GeneB
Caption: Rabs, Golgi-fragmenting Rabs and Kifs or suppressing Kifs for (A–C), respectively) possess. See also **Supplementary Table 5**  Click here for additional data file
Genes (580): ACADVL, ACSL3, ACSL5, ACTB, ACTL6A, ACTR10, ADAM9, ADAP1, ADARB2, AKAP12, ALDH7A1, ANK3, ANKLE2, ANKRD27, ANKS6, ANXA1, AP1S1, AP2A2, AP3B1, AP3M1, APC, ARF1, ARF4, ARF5, ARF6, ARFGEF1, ARID4B, ARL1, ARL8B, ASS1, ASTE1, ATP2A2, ATP5ME, ATP6V0D1, ATP6V1B2, ATP6V1H, AURKA, BAG6, BBS4, BCAR3, BCCIP, BCL2L11, BECN1, BIRC6, BRF2, BRPF1, BTD, C18orf21, C19orf25, C1orf52, C2orf69, C4B, C6orf136, C9orf72, CALD1, CARD10, CASK, CAV1, CAVIN1, CBLL1, CC2D1B, CCDC18, CCDC61, CCDC77, CCNB1, CCNL2, CCP110, CCT2, CCT3, CCT4, CCT5, CCT6A, CCT7, CCT8, CD2AP, CD2BP2, CD99L2, CDC42BPA, CDCA8, CELF1, CENPB, CENPE, CEP131, CEP170, CEP170B, CEP192, CEP295, CEP350, CEP55, CEP72, CEP97, CEPT1, CETN2, CHCHD3, CHM, CHML, CHMP2A, CKAP2, CLASP1, CLASP2, CLCN5, CMBL, CNOT12, COG1, COG2, COG3, COG4, COG5, COG6, COG7, COG8, COL4A5, COPB2, COX5A, COX6C, CPSF1, CPSF3, CRY1, CSE1L, CSNK1E, CSNK2A1, CSTF2, CTNNBL1, CTTN, DCAF1, DCTN1, DDX51, DECR1, DGCR8, DGKH, DHRS13, DHX34, DLG1, DMAC2L, DMD, DNPEP, DOCK6, DOK2, DOT1L, DSTYK, DUSP11, DVL2, DYNLRB1, ECT2, EDC4, EEF1G, EGFR, EHD1, EIF3A, EIF3F, EIF3I, ELMO3, EME1, EMSY, ENDOD1, EPB41, EPB41L3, EPB41L4B, ERC1, ERLIN1, ERLIN2, ESPL1, ESYT1, EVI5, EVI5L, EXOC3, EXOC5, FANCG, FANCM, FASN, FIP1L1, FLOT1, FLOT2, FLYWCH1, FOXM1, FTSJ1, FUBP3, FUS, FYCO1, GADD45GIP1, GAK, GBF1, GDI1, GDI2, GET4, GKAP1, GMPS, GNS, GOLGA2, GOLGB1, GOLM1, GRPEL1, GSTK1, GTF2F1, GTPBP2, GTPBP4, H2BC12, H3-3B, H3C1, HACL2, HAL, HDLBP, HERC2, HLA-B, HMGXB4, HS6ST2, HSP90B1, HSPA1A, HSPA8, HSPB1, HSPB8, HSPG2, HTT, ICAM5, IKBKE, IKBKG, IMPACT, INPP5B, INTS7, IRAK4, ITM2B, JAK1, KANK1, KANK2, KATNIP, KDM2A, KIAA1143, KIDINS220, KIF11, KIF12, KIF13A, KIF13B, KIF14, KIF15, KIF17, KIF18A, KIF18B, KIF1A, KIF1B, KIF1C, KIF20A, KIF20B, KIF21A, KIF21B, KIF22, KIF23, KIF24, KIF25, KIF26A, KIF26B, KIF27, KIF2A, KIF2B, KIF2C, KIF3A, KIF3B, KIF3C, KIF4A, KIF5A, KIF5B, KIF5C, KIF7, KIFAP3, KIFBP, KIFC1, KIFC3, KLC1, KLC2, KLC3, KLC4, KLHL13, KMT2A, KNL1, KNSTRN, KNTC1, KPNA3, KPNA4, KRT79, LAMB1, LANCL1, LAX1, LDHA, LIMS1, LIN7C, LRRK2, LUZP1, LYST, MAP3K3, MAP3K4, MAP4, MAPRE1, MARCHF6, MBD1, MBD4, MCC, MCM3AP, ME2, MED14, MED4, MED6, MFSD1, MICAL1, MICAL3, MICALL1, MICALL2, MISP, MKNK1, MLST8, MPDZ, MPP7, MPZL1, MRI1, MRPL24, MRPL27, MRPL44, MRPL52, MSI2, MTF2, MTOR, MTRR, MTUS1, MTUS2, MYO1A, MYO1C, N4BP3, NBAS, NBEAL1, NCOA4, NCOR1, NDC80, NDRG1, NDUFA10, NDUFA5, NEK2, NEURL4, NFKBIB, NFKBIL1, NHS, NME2, NOL7, NOL8, NOLC1, NRDC, NT5DC3, NUDT21, NUF2, NUMA1, NVL, OCRL, OFD1, OGT, ORC2, OSBPL5, P3H1, PABIR1, PCGF5, PCID2, PCM1, PDE3A, PFDN1, PFDN2, PFKM, PGM2L1, PHB1, PHB2, PHF14, PHF21A, PHGDH, PHLDA3, PHLDB2, PHRF1, PI4KB, PIBF1, PISD, PITPNC1, PKM, PKN3, PLEKHA5, PLXNA3, PNMA3, POLE3, POLR2G, POP1, POU1F1, PPFIBP1, PPP2CA, PPP2R5E, PRKAB1, PRKCA, PRMT6, PRP4K, PRPF6, PRR3, PSEN2, PSMB4, PSMC5, PSMD5, PSME3IP1, PSRC1, PSTPIP1, PTP4A3, PTPN23, PUF60, RAB10, RAB11A, RAB11FIP1, RAB11FIP2, RAB11FIP3, RAB11FIP4, RAB11FIP5, RAB14, RAB18, RAB19, RAB1A, RAB1B, RAB22A, RAB27A, RAB29, RAB2A, RAB33B, RAB34, RAB35, RAB39A, RAB3IP, RAB43, RAB4A, RAB6A, RAB6C, RAB7A, RAB8A, RAB8B, RABGGTA, RABGGTB, RABIF, RACGAP1, RAD51, RAN, RANBP2, RBBP8, RBM28, RBM4, RBM45, RILPL1, RINT1, RIPK2, RNF123, ROBO2, RPL23A, RPL28, RPL32, RPL36AL, RPL37A, RPL5, RPL7, RPL9, RPS19BP1, RPS23, RPS25, RPS3A, RPS6, RPTOR, RRP12, RRP7A, RUSC1, RUSC2, RUVBL1, SAMM50, SAP130, SCFD1, SDF4, SFMBT1, SFN, SGMS2, SHCBP1, SLC35E1, SLC38A10, SLC38A2, SLC39A10, SMTN, SNRPD3, SOAT1, SP110, SPATS2, SPIRE2, SPTAN1, SQSTM1, SRGAP3, SSH2, SSX2IP, STAG1, STAMBP, STARD9, STAT6, STOM, STX18, STX5, SUV39H1, SVIL, SYNCRIP, SYNPO, SYTL4, TACC2, TAF12, TAF5, TAF8, TBC1D15, TBC1D31, TBC1D7, TBC1D8B, TBC1D9B, TBX3, TCF3, TCP1, TEX10, TIAL1, TICAM1, TLN1, TMCO1, TMEM109, TMEM131L, TMEM43, TMPRSS3, TNFRSF10D, TNKS, TRAF6, TRAK1, TRAP1, TRIOBP, TRIP4, TSC22D1, TSPYL1, TTC3, TTC9C, TUBA1A, TXNL4A, UBE2N, UBL4A, UBR5, UPF2, URB1, USO1, USP7, UTP23, UTP4, UTY, UVRAG, VAPA, VCP, VCPIP1, VHL, WBP11, WDCP, WDR18, WDR35, WDR44, WDR62, WDR75, WDR81, WDR91, XPO5, XPR1, YAP1, YJU2, YWHAB, YWHAG, YWHAH, YWHAQ, YWHAZ, ZBTB5, ZC3H13, ZC3H3, ZGRF1, ZKSCAN8, ZMYM1, ZNF106, ZNF668, ZNRD2, ZW10, ZWILCH, ZWINT

Column: Data_Sheet_2.xls-Network1-GeneA
Caption: Rabs, Golgi-fragmenting Rabs and Kifs or suppressing Kifs for (A–C), respectively) possess. See also **Supplementary Table 5**  Click here for additional data file
Genes (56): ATF2, ATG14, BECN1, CAPN1, CFTR, COG2, COG3, COG4, COG5, COG6, COG7, ESR2, FOXB1, FOXL1, GABARAPL1, GCC2, HDAC1, HTT, ITGB3BP, JUN, LDHD, LRRK2, MAPT, MKI67, MLPH, NBAS, NDC80, OCRL, PIK3C3, PPP2R1A, PPP2R1B, RAB10, RAB11A, RAB11FIP1, RAB11FIP2, RAB11FIP3, RAB11FIP5, RAB12, RAB29, RAB39A, RAB3IP, RAB6A, RAB8A, RINT1, SCFD1, SCLT1, SLC33A1, STOM, STX18, STX5, USE1, UVRAG, XRCC3, ZFYVE27, ZW10, ZWINT

Column: Data_Sheet_2.xls-Network1-GeneB
Caption: Rabs, Golgi-fragmenting Rabs and Kifs or suppressing Kifs for (A–C), respectively) possess. See also **Supplementary Table 5**  Click here for additional data file
Genes (72): ARF5, BECN1, BRF2, C19orf25, CNOT12, COG1, COG2, COG3, COG4, COG5, COG6, COG7, COG8, COPB2, DCTN1, EGFR, EHD1, EVI5, EVI5L, FTSJ1, GAK, GOLM1, GRPEL1, GSTK1, GTPBP2, HAL, HLA-B, HSPA1A, HSPA8, IKBKE, KIDINS220, KNTC1, LANCL1, LRRK2, ME2, NBAS, NDC80, OCRL, PHB1, PHB2, PHLDA3, PI4KB, PSMB4, PTP4A3, RAB11A, RAB11FIP1, RAB11FIP2, RAB11FIP3, RAB11FIP4, RAB11FIP5, RAB27A, RAB29, RAB33B, RAB39A, RAB6A, RINT1, SCFD1, SOAT1, STX18, STX5, TMEM43, TRAF6, TSC22D1, UVRAG, VHL, WDR44, XPO5, YAP1, YWHAG, ZW10, ZWILCH, ZWINT

Column: Data_Sheet_2.xls-Network2-GeneA
Caption: Rabs, Golgi-fragmenting Rabs and Kifs or suppressing Kifs for (A–C), respectively) possess. See also **Supplementary Table 5**  Click here for additional data file
Genes (78): ANKRD27, AP3B1, ARRB1, CAPN1, CCDC14, CDC5L, CEP290, COG2, COG3, COG4, COG5, COG6, COG7, DYNLRB2, EGLN3, ESR2, FOXB1, FOXL1, GAK, GLI1, HDAC1, HNRNPA1L2, INTU, ITGB3BP, JUN, KATNAL2, KIF14, KIF2A, KIF2C, KIF3A, KIF3B, KIF3C, KIF5A, KIF7, KIF9, KIFAP3, KIFC3, KLC4, LDHD, MAPRE1, MAPT, MKI67, MTUS2, MYC, NBAS, NDC80, NOTCH1, NUF2, OFD1, PCM1, RAB11FIP5, RBPJ, RINT1, RPA1, SCFD1, SCLT1, SGO1, SGO2, SLC33A1, SNW1, STK3, STK4, STOM, STX18, STX5, TNPO1, TUBA1A, TUBA1C, USE1, USP22, USP7, UVRAG, VPS26B, VPS51, XRCC3, ZNF688, ZW10, ZWINT

Column: Data_Sheet_2.xls-Network2-GeneB
Caption: Rabs, Golgi-fragmenting Rabs and Kifs or suppressing Kifs for (A–C), respectively) possess. See also **Supplementary Table 5**  Click here for additional data file
Genes (124): ACTL6A, ADAM9, ANKRD27, AP3B1, APC, ATP5ME, BBS4, BCCIP, BRF2, BRPF1, C19orf25, CC2D1B, CCDC18, CCDC61, CCDC77, CDCA8, CENPB, CEP131, CEP170, CEP72, COG1, COG2, COG3, COG4, COG5, COG6, COG7, COG8, COPB2, CTNNBL1, CTTN, DCAF1, DHX34, DOCK6, EMSY, EPB41L3, ESPL1, FANCM, GMPS, GSTK1, GTF2F1, HERC2, HSPG2, IMPACT, KIF14, KIF17, KIF25, KIF2A, KIF2C, KIF3A, KIF3B, KIF5A, KIF7, KIF9, KIFAP3, KIFBP, KIFC3, KLHL13, KNTC1, KRT79, MAP3K3, MAP3K4, MAPRE1, MBD1, MCM3AP, MPZL1, MRPL52, MTUS2, N4BP3, NBAS, NDC80, NHS, NRDC, OSBPL5, PCGF5, PCM1, PHLDA3, PHLDB2, PIBF1, POP1, PRMT6, PSME3IP1, PSTPIP1, PTP4A3, RAB11FIP2, RAB11FIP5, RAN, RBBP8, RINT1, RIPK2, RPL5, RPL7, RPL9, RPS25, RRP12, SCFD1, SDF4, SGMS2, SLC39A10, SMTN, SRGAP3, SSH2, SSX2IP, STAMBP, STX18, STX5, TAF8, TBC1D31, TBC1D7, TEX10, TMCO1, TRAK1, TSC22D1, TXNL4A, URB1, UVRAG, WDR18, WDR62, ZBTB5, ZNF668, ZNF688, ZW10, ZWILCH, ZWINT

Column: Data_Sheet_2.xls-Network3-GeneA
Caption: Rabs, Golgi-fragmenting Rabs and Kifs or suppressing Kifs for (A–C), respectively) possess. See also **Supplementary Table 5**  Click here for additional data file
Genes (112): ABCA1, ANKRD27, ARF6, ARFGEF1, ARRB1, ATF2, ATG2A, ATL3, BIRC6, BUB1, BUB1B, C9orf72, CAPN1, CAPZA2, CBX2, CCDC14, CDC5L, CENPE, COG2, COG3, COG4, COG5, COG6, COG7, CUL4B, DBN1, DGCR8, DYNLL1, ECT2, ESR2, FOXB1, FOXL1, GABARAPL1, GATA3, GDI1, GRB2, GTSE1, HDAC1, HNRNPA1L2, IQCB1, ITGB3BP, JUN, KANK1, KATNAL2, KIF11, KIF14, KIF15, KIF20A, KIF21A, KIF23, KIF26A, KIF26B, KIF5A, KLC4, KSR1, LDHD, LIMA1, MAD1L1, MAD2L1, MAPT, MICAL3, MKI67, MTA1, MTOR, MYC, NBAS, NCBP3, NDC80, NEK4, NUF2, OCRL, PCM1, PEX14, PPP1CA, PPP1R15A, PTBP3, RAB11FIP3, RAB1A, RAB2A, RAB8A, RACGAP1, RICTOR, RINT1, RNASEL, RNPS1, RPTOR, RRP1B, SCFD1, SCLT1, SLC33A1, SNW1, STK11, STOM, STX18, STX5, TACC3, TNIP3, TP63, TUBA1A, TUBA1C, ULK2, USE1, USP7, UVRAG, VPS26B, WDR62, XRCC3, YWHAB, YWHAH, YWHAZ, ZW10, ZWINT

Column: Data_Sheet_2.xls-Network3-GeneB
Caption: Rabs, Golgi-fragmenting Rabs and Kifs or suppressing Kifs for (A–C), respectively) possess. See also **Supplementary Table 5**  Click here for additional data file
Genes (259): ACSL3, ACSL5, ACTB, ACTR10, ADARB2, AKAP12, ANK3, ANKLE2, ANKRD27, ANKS6, ANXA1, AP2A2, AP3M1, ARF6, ARFGEF1, ARID4B, ASS1, ATP2A2, ATP5ME, ATP6V0D1, ATP6V1B2, ATP6V1H, BIRC6, BRF2, BRPF1, C19orf25, C2orf69, C6orf136, C9orf72, CALD1, CARD10, CASK, CAV1, CAVIN1, CBLL1, CCT2, CCT3, CCT4, CCT5, CCT6A, CCT7, CCT8, CD2AP, CD99L2, CDCA8, CENPB, CENPE, CEP131, CEP295, CEP350, CEP55, CETN2, CHCHD3, CHMP2A, CLASP2, COG1, COG2, COG3, COG4, COG5, COG6, COG7, COG8, COPB2, COX6C, DDX51, DECR1, DGCR8, DGKH, DHRS13, DLG1, DMD, DOCK6, DUSP11, DYNLRB1, ECT2, EDC4, EIF3A, EIF3I, ELMO3, ENDOD1, EPB41, ERC1, FANCG, FASN, FIP1L1, FLOT1, FLOT2, FLYWCH1, GOLGA2, GOLGB1, GSTK1, GTPBP4, H2BC12, H3-3B, H3C1, HACL2, HDLBP, HERC2, HLA-B, HS6ST2, HSPB8, HTT, IKBKE, INPP5B, IRAK4, KANK1, KANK2, KIAA1143, KIF11, KIF12, KIF14, KIF15, KIF20A, KIF21A, KIF23, KIF26A, KIF26B, KIF5A, KIFBP, KMT2A, KNTC1, LAMB1, LDHA, LIN7C, LRRK2, LUZP1, MAP3K4, MAP4, MBD1, MBD4, MCC, MED14, MED6, MICAL3, MISP, MLST8, MPP7, MRI1, MRPL24, MRPL27, MRPL44, MSI2, MTOR, MTUS1, MYO1C, NBAS, NCOA4, NDC80, NEURL4, NOL7, NOL8, NOLC1, NT5DC3, NUF2, NUMA1, NVL, OCRL, OFD1, ORC2, PABIR1, PCID2, PCM1, PDE3A, PFDN1, PFDN2, PFKM, PHB1, PHB2, PHGDH, PHLDA3, PHLDB2, PHRF1, PISD, PKM, PKN3, PLEKHA5, PLXNA3, PNMA3, PPFIBP1, PPP2CA, PPP2R5E, PRKCA, PRR3, PSTPIP1, PTP4A3, PTPN23, PUF60, RAB11FIP2, RAB1A, RAB2A, RAB7A, RACGAP1, RAD51, RBM28, RBM4, RBM45, RINT1, RIPK2, RNF123, RPL23A, RPL28, RPL32, RPL36AL, RPL37A, RPS23, RPS3A, RPS6, RPTOR, SAP130, SCFD1, SFN, SHCBP1, SNRPD3, SOAT1, SPATS2, SPIRE2, SPTAN1, STX18, STX5, SUV39H1, SVIL, SYNPO, TACC2, TBX3, TCP1, TLN1, TMCO1, TMEM109, TMEM131L, TNKS, TRAK1, TRIP4, TSC22D1, TSPYL1, TTC9C, UBL4A, UPF2, URB1, USO1, USP7, UVRAG, VCP, VHL, WBP11, YWHAB, YWHAG, YWHAH, YWHAQ, YWHAZ, ZC3H13, ZGRF1, ZKSCAN8, ZNF106, ZNF668, ZNRD2, ZW10, ZWILCH, ZWINT

Column: Data_Sheet_2.xls-Second_deg_network-GeneA
Caption: Rabs, Golgi-fragmenting Rabs and Kifs or suppressing Kifs for (A–C), respectively) possess. See also **Supplementary Table 5**  Click here for additional data file
Genes (207): ACBD3, ACTR1A, AIMP1, AKR7A2, AKT1, AMBRA1, ANG, ANXA2, AP1S1, AP2M1, APP, ARF6, ARFGAP1, ARL1, ARRB1, ARRB2, ATG14, AURKA, BCAP31, BCL2L1, BECN1, BET1, BUB1, CALM3, CAPN1, CBL, CBR1, CD81, CDC42, CFTR, CLINT1, CLTB, CLTC, COG2, COG3, COG4, COG5, COG6, COG7, COPB2, COPG1, CSDE1, CTTN, DNM1, DNM1L, DSN1, DVL1, EGF, EGFR, EPS8, ERP29, ESD, ESR1, ESR2, EXOC3, EZR, FAM20C, FN1, FNBP1, FOXB1, FOXL1, FYCO1, GABARAP, GABARAPL1, GABARAPL2, GAK, GANAB, GCC2, GDI1, GDI2, GLIPR2, GOLM1, GOLT1B, GORASP2, GOSR1, GRB2, HAP1, HBA1, HDAC1, HFE, HLA-B, HSP90AA1, HSPA1A, HSPA8, HTT, ITGB3BP, JUN, KIFAP3, KLC1, KNL1, LAMP2, LDHD, LLGL1, LRRK2, LYN, MAP1LC3B, MAP1LC3C, MAP2K1, MAPK1, MAPK3, MAPRE1, MAPT, MIF, MIS12, MKI67, MME, MMGT1, MSN, MUC1, MYL6, NBAS, NCF2, NDC80, NEDD4, NRBF2, NSF, NUF2, OCRL, OPRK1, OPTN, PCMT1, PDCD6IP, PDGFRA, PEBP1, PICALM, PIK3C2B, PIK3C3, PIK3R1, PIK3R4, PRKACA, PRKN, RAB10, RAB11A, RAB11FIP1, RAB11FIP2, RAB11FIP3, RAB11FIP5, RAB12, RAB14, RAB1A, RAB1B, RAB21, RAB29, RAB2A, RAB32, RAB39A, RAB5A, RAB5B, RAB5C, RAB6A, RAB7A, RAB8A, RAB9A, RAC1, RACGAP1, RAPGEF2, RETREG1, RHOA, RINT1, SAR1A, SCFD1, SEC13, SEC16A, SEC22B, SEC23A, SGTA, SH3GL2, SH3GL3, SH3KBP1, SLC33A1, SLIRP, SNAP47, SNAPIN, SNCA, SNX18, SNX3, SNX9, SORT1, SPC24, STOM, STX18, STX5, STXBP1, TAGLN2, TFRC, TGOLN2, TKT, TLR2, TMED10, TMED2, TMED9, TOM1L1, TRAF2, TRIP11, UBA5, ULK2, USE1, UVRAG, VAPA, VIM, VMA21, VMP1, VPS35, XRCC3, YWHAZ, ZW10, ZWINT

Column: Data_Sheet_2.xls-Second_deg_network-GeneB
Caption: Rabs, Golgi-fragmenting Rabs and Kifs or suppressing Kifs for (A–C), respectively) possess. See also **Supplementary Table 5**  Click here for additional data file
Genes (407): AAK1, ACSL3, ACTB, ACTG1, ADCY8, AHNAK, AKAP8, AKT1, ALB, AMBRA1, ANO5, ANXA1, ANXA2, ANXA4, AP1B1, AP1G1, AP1G2, AP1S1, AP2A1, AP2A2, AP2B1, AP2M1, AP2S1, AP3B1, AP3S1, APOB, APPL1, ARF1, ARF4, ARF5, ARFGAP1, ARFGAP2, ARHGAP32, ARL1, ARPC5, ASTE1, ATG12, ATG14, ATG5, ATG9A, ATP13A2, ATP1A1, ATP1B1, ATP2A2, ATP2C1, AURKA, B3GNT9, B4GALT1, BAIAP2L1, BASP1, BCAP31, BECN1, BRF2, BUB1, BUB1B, C19orf25, CA4, CALM3, CALR, CALU, CAMK2G, CAT, CAV1, CAV2, CAV3, CBL, CCDC174, CCN1, CD59, CDC42, CDH1, CENPC, CEPT1, CETN3, CFL1, CFTR, CHMP4A, CHPT1, CLIC1, CLINT1, CLTA, CLTB, CLTC, CLTCL1, CNBP, COG1, COG2, COG3, COG4, COG5, COG6, COG7, COG8, COL1A2, COPB1, COPB2, COPE, COPG2, CSNK1D, CTNNA1, CTTN, CUL3, DAB2, DDX17, DDX5, DENND1A, DGCR8, DNM1L, DSC2, DSN1, DVL2, EBP, ECPAS, EGF, EGFR, EIF2B3, EPB41L5, EPS8, ERC1, ESR1, EVI5, EZR, F7, FAM91A1, FASN, FEZ1, FGD4, FLNB, FLOT1, FLOT2, FYCO1, GABARAP, GABARAPL1, GABARAPL2, GAK, GALNT2, GAPDH, GBF1, GCC2, GDI1, GDI2, GIPC1, GLG1, GNAI2, GNAI3, GNB1, GNB2, GOLGA2, GOLGB1, GOLIM4, GOLM1, GOLT1B, GOPC, GORASP2, GOSR1, GOSR2, GPC6, GPM6A, GRB2, GRN, GSN, GSTK1, GSTP1, HAP1, HAX1, HBA1, HIP1, HIP1R, HLA-A, HLA-B, HMGB1, HNRNPA1, HNRNPF, HNRNPH1, HSP90AA1, HSP90B1, HSPA1A, HSPA5, HSPA8, HSPD1, HSPH1, HTT, IFT88, IGF2R, INPP5B, IPO4, KCNN4, KIF5B, KIFC3, KNL1, KNTC1, LAPTM4B, LAX1, LENG8, LLGL1, LMNB1, LRP6, LRRK2, LYN, MAP1LC3B, MAP3K20, MED24, MIF, MIS12, MMP14, MSN, MUC1, MUC13, MUC2, MYL6, MYO1C, MYO1D, MYO1E, MYO6, NAPA, NBAS, NCK1, NDC80, NEDD4, NHERF1, NOTCH2, NRBF2, NSF, NSL1, NUDT1, NUF2, NUMA1, NUMB, OCRL, OPRK1, PACSIN1, PCMT1, PDCD6, PDCD6IP, PDGFRA, PDIA3, PDIA6, PHETA1, PHETA2, PHLDA1, PHLDA3, PI4KB, PICALM, PIGT, PIK3C2A, PIK3C2B, PIK3C3, PIK3R4, PKM, PLBD2, PLD2, PLEKHJ1, PLOD3, PMF1, PPA2, PPIA, PRKCI, PRKN, PRMT5, PRNP, PTP4A3, PWP1, QPCTL, RAB10, RAB11A, RAB11FIP1, RAB11FIP2, RAB11FIP3, RAB11FIP4, RAB11FIP5, RAB12, RAB14, RAB15, RAB18, RAB19, RAB1A, RAB1B, RAB26, RAB29, RAB32, RAB33B, RAB35, RAB39A, RAB39B, RAB5A, RAB5B, RAB5C, RAB6A, RAB6C, RAB7A, RAB8A, RAB8B, RABL6, RAC1, RACGAP1, RASIP1, RBM25, RCN1, RETREG1, RHOA, RIN1, RINT1, RIPK2, RPS27A, RRBP1, RYR2, SCFD1, SCMH1, SEC13, SEC16A, SEC22B, SEC23A, SEC24A, SEC24B, SEC24C, SERPINB3, SH3GL2, SH3GL3, SH3GLB1, SIGMAR1, SLC25A19, SNAP25, SNAP29, SNAPIN, SNX18, SNX9, SORL1, SPC24, SPC25, SPTAN1, SQOR, SSR3, STIP1, STOM, STON2, STX10, STX16, STX18, STX1A, STX1B, STX3, STX5, STX8, STXBP1, SUGP1, SURF4, SYP, SYT2, SYTL4, TAF12, TAGLN2, TAP1, TBC1D7, TCF12, TCP1, TECPR1, TF, TFG, TFRC, TGFA, TJAP1, TMED10, TMED7, TMED9, TMEM126A, TMEM43, TMPO, TNK2, TOM1L1, TP63, TRAF2, TRAPPC3L, TRAPPC6B, TRIM21, TRIM28, TRIM5, TSC22D1, TTBK2, TUBA1C, TUBB4B, TYW3, UBA5, UBB, USP14, UVRAG, VAPA, VDAC2, VGF, VIM, VMP1, VPS18, VPS33A, VPS45, VTI1B, VTN, WDR11, WDR44, WDR77, WFS1, WIPI1, YES1, YWHAZ, ZDHHC17, ZSWIM6, ZW10, ZWILCH, ZWINT
